Source: Rummagene, which extracts columns of genes from supplementary tables. Genes are given as human symbols even where the study used another organism, and not in the table's order.

Genes (8): MME CD2 CD4 CD6 CD5 CD7 CD9 CD8A
Column: fnut-07-00056.nxml--Patient
Caption: of N = 12 HLA-DQ2 CD patients (mean age 15.4 years, range 2–40 years) (**Table 1**)  Cohort of celiac disease patients enrolled in the studyCD1CD2CD3CD4CD5CD6CD7CD8CD9CD10CD11CD12

Paper: PMC7326042
